Source: Rummagene, which extracts columns of genes from supplementary tables. Genes are given as human symbols even where the study used another organism, and not in the table's order.

Genes (5): SOX9, SLC5A5, PDX1, SHH, BMI1
Column: ncomms9070.nxml--Original_block_samples
Caption: at the Memorial Sloan Kettering Cancer Center (MSKCC) and performed IHC assays (Fig. 3a–c, **Table 2**)  Summary of IHC assays on primary tumour samplesAntigenSOX9SOX17PDX1OCT4SALL4*SHH

Genes (6): SHH, POU5F1, SALL4, SOX17, PDX1, SOX9
Column: ncomms9070.nxml--Unnamed_2
Caption: at the Memorial Sloan Kettering Cancer Center (MSKCC) and performed IHC assays (Fig. 3a–c, **Table 2**)  Summary of IHC assays on primary tumour samplesAntigenSOX9SOX17PDX1OCT4SALL4*SHH

Paper: PMC4600730
